Paper: PMC3789300
Gene lists read by software from the paper's tables and supplementary files (Rummagene). Names were converted to human gene symbols, whatever the organism studied; row order is not kept.

Column: CDI2013-791262.nxml--Unnamed_0
Caption: TNFα, the receptors TLR2, TLR7, TLR8, TLR9, and the chemokine CXCL1 (mouse IL8 analogue) (**Table 2**)  Transcriptional levels of cytokines and Toll-like receptors in stimulated splenocytesGenes20 hoursIL1βIL6IL10IFN-γTNFαCXCL1TLR2TLR7TLR8TLR9
Genes (10): CCL2 CCL20 CCL7 CCR2 CXCL1 CXCL2 IL10 IL1A TLR2 TLR7

Column: CDI2013-791262.nxml--Relative_gene_expression_levels
Genes (9): CXCL1 IL10 IL1A IL6 TLR2 TLR7 TLR8 TLR9 TNF
